Paper: PMC4831157
Source: Rummagene, which extracts columns of genes from supplementary tables. Genes are given as human symbols even where the study used another organism, and not in the table's order.

Column: 13059_2016_932_MOESM6_ESM.xls-bulk_deseq_tpm_polya-Unnamed_0
Genes (1069): UNC13B F8 CDC25C DGKA ADM2 MNS1 PLK4 REP15 NDST4 TK1 TUNAR RERG ZFPM2 EPCIP ULBP1 PARPBP LRRC4C FNDC1 GLT8D2 MARCHF1 NPTXR CNTN6 ZNF804B MCC NR3C1 DCDC2C ESPL1 SOWAHA TXK LPL PTPRE EGR3 KCNS1 RAMP3 ATP6V1G2 PNCK TRIM7 MCUB DAAM2 CDKN3 ATP2A3 STPG1 CYB561 MELK GRAP2 PRRT1 TMEM54 HUNK ZBTB8B ZNF365 TUBA4A IL1RAP RRM2 KCNH4 CRH MKI67 CARD10 PKHD1L1 NHLH2 FGF12 PLXNA4 GTSE1 TRIM59 SLC7A4 ANKS1B LIF NMU KIFC1 FAM181B ELMO1 LIFR LMO7 SPC24 ACHE N4BP3 KCNJ16 TRHDE TFR2 CCDC3 GUCY1B1 DCC HAS1 ALDH1L1 DNAH10 MRAP2 PNOC KCND2 FAM111A FBN2 PRKCD AK5 NXPH4 RBM24 PTPN13 PHIP FEZF2 P4HA2 XRCC2 CSGALNACT1 GRIN2D ABCC8 SPRYD3 E2F1 LRRN3 BHLHE40 ABCA5 CREG2 DCT ZNF367 KIF18A SYBU PRR11 F12 NDE1 C4orf50 PRLHR BOK TRPM2 AQP4 LTBP2 NFATC4 SCG2 UPP1 B3GALT5 FADS3 ITGA4 DIAPH3 AKAP12 IGFBP6 DCN PABPC1L2A LDLRAD4 SOX11 PLEKHB1 CENPF ARL4A GLS2 HASPIN FAM181A SLC2A13 NEDD1 SLC29A1 BMAL2 PHLDB2 CENPN CDCA8 DLGAP2 SLC24A3 TGFBI SHFL RAB27B CCDC175 NME5 DUSP23 FBXO43 TIFA SYNPO LGALS8 C1orf115 GLB1L2 KIF26B SAMD3 E2F7 BRCA1 HSPB3 AGAP1 FRMPD4 SLITRK5 TOX PTCHD1 GABRG1 GALNT3 SLC60A1 ZNF718 PRPH PRPS2 PAPPA2 GPR158 IGF1 IRAK3 DDIAS AFF2 TPPP PROX1 LARP6 OIP5 HMGB2 SLC6A1 DLGAP5 NXPH1 NPR3 NPNT SLC7A11 DDX3Y CDH13 RARB CARTPT PELI2 SV2B CDCA2 SAPCD2 OR2W3 NTRK2 STK31 CENPE TDRD5 ARHGAP22 FGF11 CNTN4 CACNA1C RNF207 CYP1A1 PCLAF SASH1 KCNE5 BCL11B ZFY SPATS2L ARAP2 DGKE ADRA2A S1PR3 HS3ST4 BICD1 COL5A1 RAPGEFL1 RORA NCKAP5 FABP3 ARHGAP20 CYP46A1 PRX ADAMTS15 NECAB1 PCNA TGFBR3 RANBP3L MCHR2 EXOC3L4 ZNF385B GABRB1 CDK2 TKTL1 LRFN5 ARHGAP15 PDGFA NCAPG DOC2A BCL3 RAD51 PIF1 GINS1 RHBDL3 SIPA1L1 RFPL2 CEMIP PID1 NT5DC1 LUZP2 CHST8 SH2D5 SFXN2 TOP2A ABLIM2 ASPM SYNJ2 DAP CX3CL1 DOK5 THRB CH25H NOS1 VSTM4 NT5E CNTLN FCGR3A CKAP2 NEIL3 ASTN2 GDA COX7A1 FGF18 CENPU OSTN CPNE9 COBL MYO16 JAKMIP3 SLC6A13 WNT4 GNG3 STC1 CLIC4 PPP1R1B ASF1B ARHGDIG KIF19 SIDT1 OXTR PTPRR ASIC2 RSPH9 CCDC85A TRPM6 DDN UBE2C SIK1 PCSK2 KCNIP4 TGFA TMPO KCNJ5 C2orf72 NKAIN2 CENPH CABP7 PCP4 TNFSF9 ADAMTS6 HMGA2 ZBTB47 ACVR1C CRYAB AOAH NDC80 PROM1 CEP55 MSI2 FBXO2 PRKCB ANO3 NCAPD2 RESP18 PTPRT ANGPTL1 FOXP1 GPR176 MIS18BP1 RASGRF2 PERP ZNF860 TIMP4 TAFA2 GPNMB CHRM1 EDN3 CDCA5 GREM1 IQGAP3 MAD2L1 GINS2 FMN1 LGI3 AGT CALB2 DPYD GAD2 MASP1 CAMK1 RIMS1 CDC25A UACA VXN BLM TIMELESS KCNC3 TAFA1 TGFB3 PTGER4 CTTNBP2 PITPNM3 KCNQ4 TENM1 CPNE6 PSEN2 EPHA6 PPP2R1B RGS1 CREB5 LRP4 TMEM171 VSIG10L KCNC4 PTPN3 WNT9A A2M EPHX1 KIF23 SERPINE2 CDH11 CCDC150 ABCA7 REEP5 VAX1 SOSTDC1 PLD5 PYDC1 HLA-DMB AFDN NEUROG2 NRGN OTULINL CYP2E1 ACE FRMPD2 EGLN3 DIO2 KCNN2 SPARCL1 LPAR1 WWC1 CHEK1 NR4A3 ISM1 NPAS1 CDK5R2 CHRNA3 AKNAD1 FAM241A COL4A5 PASK COL4A4 EMP2 PRKCA ATP1B1 SLC38A4 LHX9 BATF3 RIT2 NLGN4X NECAB2 TMEM102 CEP152 SMC4 SAMD5 TCHH SYT17 GPRC5B COL25A1 GFRA2 PDLIM1 HDAC9 NPY1R PLXNC1 PPFIBP1 ALCAM EDARADD CHRNA5 IGF2BP2 H3-3A KNL1 LRRC56 MAPK10 CREB3L1 CCBE1 TMCC3 CARNS1 HJURP MYLIP GREM2 E2F8 SSTR1 SCN9A ADAMTS17 PREX2 NEBL SPOCK2 RCAN2 CCNB1 ADCYAP1 RASGEF1B PPP2R2C GAD1 L3MBTL1 FZD8 FAM111B HOMER2 DGKB CHRM2 NLGN4Y CNRIP1 WFDC1 POLE2 NRXN3 SLC16A9 SMIM43 CYTIP UTY PCSK6 MTMR10 ZDHHC23 BEAN1 ARID3C ENTREP2 KIF2C TMEM150C MFAP3L ERBB4 ARHGAP11A PAX6 CHP1 KCNV1 KNTC1 SERINC2 STC2 NT5DC3 GPR183 NPM2 CALB1 SHCBP1 ZNF703 ASPN TMSB4Y CA11 NUF2 FRMD4B RIMBP2 SOX4 GJB6 PCDHAC2 CRHR1 NR2F2 THSD7B PTTG1 LRR1 EXO1 ARRDC2 ZIC5 SPAG1 DMTN GMNN ITPR1 FRZB KLHL4 R3HDM1 PHF24 EIF1AY GRB14 KCNT1 ABCA9 LIMS2 MYBL1 UST RXFP1 CSMD1 SFRP1 PRODH COL27A1 HMMR TMEM221 CACNA1I MAFA RTKN2 HRH3 SINHCAF SGO2 CRACDL IGF2 GRP DHFR GABRA4 LGI1 TBC1D1 PRLR UBE2E2 MIS18A PTK2B AJAP1 SOX21 CPVL CDH18 HAPLN1 FOXN4 DEPDC1B CCK GPR61 ESRP1 PTPRK LGI2 CHST15 CKAP2L LYVE1 HLF KCNH5 KIF17 BAZ1A CDC6 SGPP2 FOSL2 CDON FAM20A KCTD16 ZBTB16 PSD KCNC2 AMPD3 DLX1 PKMYT1 FAM78B CCNB2 PLK1 SPP1 GLCE PCDHA13 BACE2 SLC19A3 DAB2 NEMP1 MC5R PLS3 GINS4 FGF5 LGI4 RSPO3 ANKRD24 NALCN PPEF1 SYN3 PIGZ COLEC11 CDH9 STX1A YBX2 SNCA CRHBP NETO1 GNAZ FAM81A TRIM67 KITLG GABRB2 AURKB EPHA10 NWD2 RGS6 EPCAM KLF9 PDZRN3 FOXM1 SLC6A12 CHD5 MATCAP2 KDM5D ANGPT2 RAI14 NGB GPR52 SERTM1 STK32C ITPR2 CLXN RHCG OLR1 IL12RB2 PPM1J RASAL1 VRK1 KIF24 RTP5 CBLN4 SLC5A7 NEUROD4 BRCA2 RHOBTB1 RTBDN MCM10 BORA TSPAN7 BUB1B LAYN LRRK2 DNAJC6 ST8SIA5 VWC2 FRY SPATA6L CDCP1 HAS3 CCNA2 LGR6 ZWINT VWC2L CAMK2B HPCAL4 CENPA SYT9 GLI2 FGF17 CAMK2N2 ADAMTS3 SEC14L5 NCEH1 ADARB2 LGR4 ZNF732 RAD51AP1 CHSY3 RBPJ HR ENTPD3 CSMD2 CBLN2 PRCD LIPG PDE1A CHEK2 IL1B KCND1 SACK1D BIN1 RAD54L C7orf33 KIF4A FGF14 RASD2 HTR5A MYBL2 YAP1 PLAG1 GRIK3 USP9Y AZIN2 RBMS3 SLCO4C1 SLC39A12 VIP MCM8 POLE FIBCD1 SYN2 SKA1 PTPN2 LAMB3 FANCI PCDH11X IGF2BP1 TACR2 PCDH15 SGO1 ACSL6 WASF3 DUSP2 SIAE CLDN6 CKMT1B DENND2C JAKMIP1 ERICH3 OVOL2 ST8SIA6 WNT10B FNDC5 IMPA2 PLPP4 PCDHA10 PPP1R17 ACTRT3 ADCY1 SVEP1 PDGFRA ARFGEF3 TRIM17 ERVMER34-1 SLC4A4 GLB1L3 CRYBG2 ALOX5 ERCC6L ANKH SSH3 INHBA MCF2L2 NHLH1 TPPP3 SYNPO2 ALDOC HTR1B MCM2 RSPO2 NPY2R SCIN PTCHD4 RET MYOZ2 PCDH11Y PTGDS AASS IL27RA KIF20A TMEM200A ECE2 CPNE7 PNMA5 NELL1 NEK2 BMP5 ABCC12 ATAD2 IL1RAPL2 KCNH3 EEF1A2 RBP4 SYNE1 SPAG5 LURAP1 FBXO27 CENPK ASS1 SUSD5 PRR29 IFIT3 MDGA1 ASIC4 IGFBPL1 CORO6 GABRA2 SYT5 C1QL3 REPS2 PDE4C MEF2C ICAM5 CDT1 ABLIM1 FGF1 ADAMTSL3 TMEM268 HCRTR1 RAPGEF3 TRPC4 ANP32E GRIK1 ANKRD65 SLC6A11 CNTNAP1 CXXC4 TTF2 TICRR GLI3 PRC1 GPD1 SEMA3E NMBR EPB41L4A BUB1 ECT2 AURKA SLC27A3 CXCL14 NEGR1 PIK3R1 SYT4 CENPI FBLN2 PRSS16 IRAK2 ORC6 PPFIBP2 LRRC1 TACC3 MID1 ACBD7 TAC3 SCN4B OSBPL1A ALS2CL LIN28B PARM1 PLA2G3 NCR3LG1 FAM47E KCNJ9 TTK CHRNA2 TRIM22 APOE SPC25 UNC5C CALN1 COL4A6 GPRC5A CSPG5 GABRA1 NFIA INHA KIF11 CUX2 CD38 ARHGEF3 HTR7 ST18 PEG3 P2RX5 SYNPR CCDC144A ESCO2 TMPRSS13 PDGFC PIK3R3 SLIT3 FANCD2 PTPRN CYP26B1 RASGRP2 LRRC2 HSD11B1 LRATD1 PACSIN1 AFAP1L2 CYGB RIMS4 DSN1 PABPC1L2B ACTN2 E2F2 ADAMTS8 GPC4 PLXDC2 SLCO1A2 MATK NRIP3 GLIS3 RACGAP1 ANKRD6 PPP1R14C HPCA DNAH7 SLC30A3 TNFAIP2 SPTB EME1 LYN SCGN CRTAC1 SKA3 CRB2 ADAMTS9 SHISA2 TEC L3MBTL4 C2CD2 SMC2 C3orf80 BRIP1 STK17A NUSAP1 SLN GRIN2A CKS2 SLC6A20 NR4A1 CDC20 CACNA1G ALKAL2 NPIPA5 GRIN3A CDH10 JAK3 SLC22A3 ADCY8 NFIB ZNF385C OPRK1 BIRC5 CADM3 KIF15 GPR37L1 AK4 PCDHAC1 SLC6A17 KIF14 PBK KLHL14 GASK1B KRT31 GPR68 ETNK2 AJUBA CCDC80 HELLS RPH3A EPB41L4B DTL NFE2L3 TPX2 KIF18B PCP4L1 POU2AF3 SYNE2 ALPK1 CHRM3 NR3C2 KIF20B FAM110C VWA5B2 STOX1 AIFM3 MAF RAB29 WDR62 OLFML2B FBXO5 SMTNL2 KCNH8 MSANTD1 RAPGEF4 SULF1 TROAP LYPD6B LMNB1 LMO4 ATP13A4 SYNGR3 MUC3A TBL1Y GRIK4 CDK1 MSH5 STYK1 GJA1 LHX6 NAB1 BTG3 KLHDC8A H1-2 GRM7 PARP8 BRINP1 RBM20 JAZF1 HMGN5 CACNG2 CAMK2A LAMA2 SLC26A1 DBF4 PROKR2 BCL11A TMEFF2 DBX2 PTH1R ORC1 ARID5B ETFB PDZRN4 ATP8B1 TLCD4 TYMS RGS4 RYR2 MET MYRIP TRAF5 ST8SIA3 PIMREG STK26 DEPDC1 CALY GFPT2 NCAPH CDC45 CCDC152 POLQ PHF19 MC4R CDK14 NEFM RMI2 PCDHGC4

Column: 13059_2016_932_MOESM6_ESM.xls-bulk_deseq_tpm_polya-gene_name
Genes (1083): MIS18A RAD51 DDN CHN2 ACSL6 KIF14 TRIM67 WASF3 LMO7 MATCAP2 SEMA3E SUSD5 NR4A1 HELLS SMTNL2 MIS18BP1 SYNPO2 HJURP CALB1 PTK2B MET TUBA4A R3HDM1 DGKB GJA1 FOXM1 SCN9A HAS3 BRIP1 GRIN2A TKTL1 FZD8 SYBU NELL1 NR4A3 LIF SPAG1 VIP RIMS4 ZNF732 NLGN4Y CORO6 MCM10 ABLIM1 AURKB IQGAP3 KCNS1 KCNV1 RTBDN CX3CL1 NT5DC3 GNAZ NDE1 ANP32E CACNA1C CXXC4 ADAMTS9 NEIL3 SSTR1 TIMELESS IRAK2 IL1RAPL2 SLC6A13 PCSK6 GPR176 RMI2 SKA1 STK32C NEUROG2 NR2F2 E2F1 AK4 RXFP1 HMGB2 ADCY1 FNDC1 ALDOC SHCBP1 GRAP2 KIFC1 ABCC12 SIK1 KRT31 GPR158 NCAPD2 KLF9 BORA HTR1B STC1 POU2AF3 ZBTB8B NEBL ZIC5 PCDHA10 FRY IGF2BP2 APOE PNOC C2CD2 BMAL2 CAMK2A CBLN2 HMGA2 DLX1 LGR4 NWD2 S1PR3 PASK CHRM2 POLE ADCY8 AGT CCDC175 AK5 TACR2 WASHC2A ST8SIA6 VSIG10L RSPH9 TMEM54 SLC2A13 CREB5 YAP1 MYO16 FAM81A PRR29 RESP18 CCNB2 ANKRD24 MCM8 SOSTDC1 ARHGDIG LDLRAD4 EPCIP GRM7 TTK SASH1 CXCL14 PABPC1L2B PREX2 PBK CHD5 FMN1 PDZRN4 HS3ST4 KLHL14 PPP1R17 CKS2 ASIC4 TRIM17 SMC4 NPR3 TRIM59 PROKR2 CSMD1 NXPH4 FAM111A FAM47E PABPC1L2A BCL3 UST DOK5 ELMO1 IL1RAP RRM2 GABRB2 ADAMTS3 ATP6V1G2 KIF2C WFDC1 TRPC4 DEPDC1 HCRTR1 LYVE1 SPC25 CARD10 PLK1 MUC3A PLXDC2 DLGAP5 HAPLN1 PTCHD1 SYN3 CALY RACGAP1 ARID5B SPOCK2 VAX1 KIF11 RAD51AP1 KCNQ4 ESCO2 ADAMTS6 ADAMTS8 E2F2 SCGN SLC7A4 RAB27B BAZ1A UBE2E2 ENTREP2 PDGFA CDT1 GPRC5B ITGA4 LGI3 BRCA2 PAK6 GDF10 NECAB1 NALCN GABRA4 KIF18B TMEFF2 COL4A5 SYT4 ERVMER34-1 THSD7B SYT17 PTPN2 SYNPO NRIP3 ZNF718 ACTN2 PDE4C NEK2 CENPH PTGER4 NCR3LG1 KNTC1 ADCYAP1 SLC29A1 ADAMTS15 KIF17 ZFPM2 CRYBG2 EPHA10 CCDC3 KCNH4 PRPS2 RORA FBN2 RET PKMYT1 ATP2A3 PLAG1 SOX11 BCL11A PID1 GPRC5A NR3C2 CDK2 KCNIP4 CYB561 LRP4 TMPO FGF14 TBL1Y ACBD7 SLC6A20 ATP13A4 SLCO4C1 NMBR MCC KCNJ16 LMO4 DHFR UBE2C CDC25C CDON DNAH10 B3GALT5 TSPAN7 CABP7 RASGRF2 ATP8B1 BIN1 ALS2CL KIF18A ZNF804B PLD5 CDC6 ASTN2 BCL11B GPR52 CKMT1B WNT10B CRH PHLDB2 GREM2 GDA TMEM268 SLC6A1 KLHL4 RASGEF1B SYNE1 CNRIP1 F8 ANKRD65 ESPL1 ICAM5 SINHCAF CLXN IGF2BP1 OVOL2 PDZRN3 RFPL2 ADARB2 CKAP2 NXPH1 RBM24 CNTN4 BACE2 SLC30A3 TEC SLC22A3 RIT2 COX7A1 RHOBTB1 CALN1 GPD1 ASF1B ITPR1 MATK STK26 SERINC2 GABRA1 GRIK4 FBXO2 SLC16A9 NFATC4 KCTD16 DAB2 NR3C1 KIF24 CHP1 TGFA GTSE1 TDRD5 FANCI SMIM43 LGR6 DCDC2C ZNF385B COLEC11 ETFB FBXO5 MC4R PTPRN GLT8D2 NEGR1 PLS3 MYLIP ARFGEF3 FAM111B POLE2 GRIN3A RIMS1 FAM181B NLGN4X UNC13B AMPD3 KCNN2 PYDC1 NEDD1 SYNJ2 NPTXR PTPRK WDR62 PPEF1 NCKAP5 MFAP3L TMEM150C SOX4 PCP4L1 RERG LRRK2 LRFN5 PLXNC1 NHLH2 NPAS1 CHRM3 BICD1 AQP4 KCNC2 PAX6 ALOX5 CRACDL STX1A KIF20B DBX2 FAM181A PRKCD CCBE1 CHSY3 RIMBP2 TCEAL6 KLHDC8A NUSAP1 UHRF1 FCGBP SPATA6L DIAPH3 ORC1 NPY1R JAK3 LUZP2 SLC38A4 CDC25A NT5E FGF1 SYNGR3 E2F8 LIPG ITPR2 SFRP1 HMGN5 NOS1 LARP6 MAD2L1 CCDC152 TRPM6 TMEM102 TCHH TPPP3 WNT9A BEAN1 DTL TOX CREG2 COL25A1 BRCA1 PLEKHB1 PCDHA13 ASS1 LYN BMP5 PALM2AKAP2 IGF2 GJB6 LRRC2 HSPB3 INHBA SMC2 SAMD5 PIMREG PLK4 ORC6 SSH3 ANGPTL1 VSTM4 CDCA2 SYNE2 MYBL1 NPY2R ZNF365 PEG3 GLB1L2 F12 CENPN RAMP3 TGFBR3 LAMB3 CH25H JAKMIP3 ACVR1C PKHD1L1 NRXN3 CYP46A1 CCDC150 STK31 ADM2 MRAP2 C7orf33 HAS1 LPL GAD2 SNCA MCM2 AIFM3 PCDHAC2 EMP2 SYN2 SLC7A11 TNFSF9 PROM1 DCT TNFAIP2 ZDHHC23 GAD1 RHBDL3 TUNAR PRPH FAM78B CENPE NCAPG DNAH7 CCDC80 GUCY1B1 RSPO2 CRB2 BHLHE40 H1-2 ZNF367 ACHE UTY TIFA REP15 FBXO43 TGFBI KCNH5 PCDH11Y DAP ALDH1L1 PROX1 GLI3 FGF12 ARHGAP20 OPRK1 L3MBTL4 EIF1AY RBM20 ERICH3 CHEK2 GREM1 JAKMIP1 PTPN3 SCN4B MSI2 ZNF385C PTPRE CRHBP GLCE PLA2G3 GPR37L1 KCNC3 CDK14 FGF11 ST18 VWC2L PRLR PSD SH2D5 LIFR TAFA2 CTTNBP2 EPB41L4B SERPINE2 DDX3Y PDLIM1 EDN3 ADAMTS17 RAPGEF4 RASGRP2 NFIA STC2 AURKA TIMP4 SLC60A1 CYP2E1 L3MBTL1 ZFY TFR2 IL1B ST8SIA5 MC5R TENM1 TAFA1 CHRNA3 SLN HMMR LHX9 NMU GFRA2 TK1 HR PCDH20 CSPG5 NAB1 EPCAM CENPF MSH5 C3orf80 GABRG1 ASPN RAI14 DEPDC1B CHRNA5 TROAP SPAG5 OLR1 CKAP2L GMNN ALPK1 CPNE6 NEFM DPYD DAAM2 PCDHGC4 VWC2 CSMD2 CHEK1 SLIT3 NEFL MYBL2 KDM5D DCC PCNA RYR2 CEP55 TRHDE KIF4A ARHGAP11B PRKCB SOWAHA GPR68 ARAP2 CEP152 TMEM221 CENPI STK17A JAZF1 CCNA2 GPR61 PARP8 NCEH1 KIF15 LRRN3 MAFA KCNT1 CRHR1 NEUROD4 RASD2 NCAPH SOX21 ULBP1 NETO1 SLC5A7 RASAL1 NHLH1 RBPJ PCDH15 RGS4 LRRC56 SYNPR CALB2 PNCK KCNC4 CYTIP BIRC5 GPC4 MEF2C SKA3 FAM241A HASPIN SVEP1 CEMIP NDST4 NKAIN2 CHST15 MAF DUSP2 GINS4 CDK5R2 CYGB KIF23 P4HA2 ZBTB47 TRIM7 STYK1 N4BP3 FNDC5 TMEM171 FOXN4 GPNMB MARCHF1 CACNG2 KCNJ9 PIF1 AASS PTGDS RANBP3L PRR11 PTH1R SGO1 SFXN2 LRATD1 KCNH8 RPH3A CNTLN TXK SPRYD3 LAMA2 CDH9 RSPO3 PHIP LURAP1 ASIC2 TRIM22 PCDHAC1 PDGFRA TRPM2 RNF207 SHISA2 PTTG1 NPM2 CDCA5 GLB1L3 DDIAS H3-3A ECE2 CADM3 NBPF14 EDARADD EEF1A2 TAC3 MAPK10 PCP4 SPP1 PRCD COL5A1 LHX6 FRMPD4 GRIK1 P2RX5 EME1 PPP1R1B FRMD4B ABCC8 CAMK2N2 PSEN2 PPFIBP1 CCNB1 CDH18 SLC6A17 OLFML2B CNTN6 KCND1 OIP5 TMSB4Y SCIN NEMP1 OTULINL RAPGEFL1 ABCA5 FAM20A ANKH CRTAC1 SEC14L5 PRRT1 MSANTD1 PNMA5 GABRA2 HLF SAPCD2 NFIB AKNAD1 DMTN SPTB XRCC2 ADRA2A PELI2 SULF1 KCNE5 REEP5 IFIT3 OR2W3 VXN FOXP1 ABCA9 CLIC4 NFE2L3 TMPRSS13 PIGZ FGF5 SLC27A3 OSBPL1A NGB ZWINT SLITRK5 PRODH COL4A4 SCG2 CD38 DENND2C CDH10 EPHX1 TICRR FGF18 NTRK2 MNS1 RGS1 GRP PARPBP ASPM LGI2 HTR5A ATAD2 DOC2A NME5 RBMS3 MELK SLC6A12 SYT9 CDKN3 NUF2 ACTRT3 ZBTB16 CENPA ARHGAP11A PIK3R1 CBLN4 PTPN13 IL27RA THRB INHA TPPP CHST8 RTKN2 GRIK3 GFPT2 ESRP1 TTF2 NRGN IRAK3 ANKRD6 EXOC3L4 PLPP4 HUNK CPNE7 HDAC9 LYPD6B PPFIBP2 CYP26B1 MCF2L2 FAM110C ERBB4 LRR1 SLC6A11 KNL1 DLGAP2 SPON1 CPNE9 WWC1 FOSL2 DGKA KIF19 NPNT TYMS UACA BUB1 BOK YBX2 CACNA1I RBP4 BUB1B ARHGEF3 CHRM1 PTPRT SIDT1 BLM REPS2 SIPA1L1 RGS6 CA11 RHCG UNC5C PERP SIAE ISM1 FCGR3A PCLAF HPCA FADS3 LGI1 SAMD3 TMEM200A SLC26A1 DUSP23 GNG3 IGFBP6 CRYAB FGF17 CAMK2B PRC1 MID1 MKI67 LRRC1 CSGALNACT1 ALKAL2 AFAP1L2 TBC1D1 KITLG CREB3L1 IGF1 CNTNAP1 IQCJ-SCHIP1 CACNA1G GLS2 USP9Y DGKE GASK1B UPP1 ZNF703 RAB29 HSD11B1 COBL DBF4 MASP1 MYOZ2 PDE1A ABLIM2 CUX2 CYP1A1 CPVL PCSK2 CDC45 CDCP1 FRMPD2 GLIS3 PRX DCN ANKS1B ERCC6L AOAH COL4A6 SPC24 A2M HTR7 FANCD2 ARID3C LRRC4C TGFB3 ARHGAP22 PRKCA OXTR EGLN3 NECAB2 LTBP2 CDCA8 KIF26B ANGPT2 SACK1D STPG1 LIN28B LMNB1 EGR3 HOMER2 CDH11 ADAMTSL3 PPP1R14C CDC20 LIMS2 AJUBA DSN1 AFF2 TMCC3 ZNF860 MYRIP ABCA7 HLA-DMB HRH3 VWA5B2 PPM1J CLDN6 GABRB1 RAPGEF3 GRIN2D ARHGAP15 PPP2R2C PDGFC STOX1 EXO1 C1orf115 SERTM1 AJAP1 PCDH11X ALCAM KCNH3 C2orf72 SGPP2 IL12RB2 AKAP12 ECT2 GINS1 SLC4A4 PPP2R1B CDK1 ATP1B1 AGAP1 PAPPA2 NPIPA5 FABP3 COL27A1 ENTPD3 IGFBPL1 PTPRR KCND2 SLC19A3 FBLN2 TPX2 SHFL PIK3R3 POLQ BATF3 SV2B GALNT3 GPR183 AFDN OSTN ACE EPHA6 NDC80 CCDC85A MCHR2 CARNS1 CCL3 MCUB TLCD4 RAD54L PARM1 C4orf50 PRLHR PLXNA4 TRAF5 SLC39A12 TOP2A DIO2 ETNK2 TACC3 PTCHD4 KCNJ5 E2F7 HPCAL4 VRK1 RARB EPB41L4A IMPA2 ARL4A PRSS16 ANO3 LGI4 FEZF2 KIF20A BTG3 LPAR1 BRINP1 GRB14 CDH13 MTMR10 CHRNA2 CENPK DACH1 PHF19 FRZB NT5DC1 FBXO27 DNAJC6 C1QL3 FIBCD1 SLCO1A2 CCK CARTPT SPATS2L SPARCL1 GINS2 RCAN2 CAMK1 SGO2 SLC24A3 LAYN CCDC144A SYT5 MDGA1 ST8SIA3 GLI2 WNT4 PITPNM3 PACSIN1 ZNF488 LGALS8 CENPU ARRDC2

Column: 13059_2016_932_MOESM14_ESM.xls-top_spec_15_mRNAtxt-Unnamed_0
Genes (105): CDK1 SLCO4C1 GNG11 NRP1 PDZRN3 CDCA5 SATB2 GPX3 GLRA2 TNC TPX2 GATM FAM107A SLC44A5 CD93 CELF4 COL4A1 ITM2A MELK PLS3 VIM LAMA4 MAF PIMREG SLC24A2 RNF144B UBL7 DAB1 HYCC1 ANXA2 CDH13 KIAA0319 EMCN RIPOR2 GAD1 EOMES CCBE1 C1orf54 SEMA3C MOXD1 ECM1 KCNQ3 IGFBP7 MCTP1 ZFP36L1 PACC1 DLX6 GRIN2B DOK6 SETD7 AURKB ECSCR RASGEF1B MKI67 SIPA1L2 BIRC5 CCNB2 SINHCAF UBE2C SORBS2 PPP1R17 HES1 DLX2 UNC5D KIF15 CLU ADCY1 NHLH1 NDC80 SEZ6 ATP1A2 TRIM45 H1-5 ITPRID1 ZNF804A LHX6 SCGN ADGRF5 NRXN3 DCC LIPG BCAN FLT1 ERBB4 STX8 GPR85 THRB GFAP TOP2A PLPP3 ADRA2A SLC17A6 A2M ZWINT INHBB DLX5 IGF1 ARPP21 RAPGEF4 PALMD SSTR2 NPR3 CAMK2B PPP2R2B FLRT2
